Source: Rummagene, which extracts columns of genes from supplementary tables. Genes are given as human symbols even where the study used another organism, and not in the table's order.

Genes (128): ABCC3, ACTN1, AIF1, AOAH, APBA2, APOBEC3G, AQP3, AREG, ARHGAP6, ARMH1, ATP8B4, BST2, C12orf75, C1orf21, CA2, CARS1, CAVIN2, CCL3, CCL4, CCL5, CCR7, CD63, CD8A, CD8B, CLIC3, CLU, CMC1, CMTM5, CST7, CTSW, DUSP2, EFHD2, EP400, EPHA4, F13A1, FCER1G, FCGR3A, FGFBP2, FHIT, GAB1, GAS7, GIMAP2, GIMAP5, GNG11, GNLY, GP1BB, GP9, GZMA, GZMB, GZMH, GZMK, H2AC6, HLA-DPB1, HOPX, HSH2D, IFITM3, IGF1R, IGFBP7, IL12RB2, IL2RB, ITGA6, ITGAX, JARID2, KCNQ5, KLRB1, KLRC1, KLRC2, KLRC3, KLRD1, KLRF1, KLRG1, KLRK1, LEF1, LINGO2, LYAR, LYN, MAFF, MAL, MAML3, MAP3K8, MATK, MCTP2, MED13, MYL9, NCALD, NCAM1, NELL2, NKG7, NRGN, NUCB2, PASK, PEAK1, PF4, PHF21A, PLEK, PPBP, PPP1R9A, PPP2R2B, PRF1, PRKAR2B, PTCRA, PTGS1, RETREG1, RGS18, RIN3, RUNX2, S100B, SAMD3, SKAP2, SNED1, SPON2, STK39, TGFBR3, TIMP1, TNFRSF18, TOX, TRABD2A, TRADD, TSPAN33, TUBB1, TYROBP, UBR3, VAV3, XCL1, XCL2, YBX3, ZEB2, ZMAT4
Column: jhi_20250097_tables1.docx-0-gene

Paper: PMC12588105
